Paper: PMC8595338
Source: Rummagene, which extracts columns of genes from supplementary tables. Genes are given as human symbols even where the study used another organism, and not in the table's order.

Column: Table_1.xls-tem1-gene
Caption: Among these, 18 were deletions in exon 19, and 31 were L858R mutations ( **Supplementary Table 1**)  Detailed mutational landscape, clinicopathological and imaging information of 75 mutated sMPLA tumours  Click here for additional data file
Genes (6): ERBB2, EGFR, PIK3CA, TP53, BRAF, KRAS
